Paper: PMC11004224
Source: Rummagene, which extracts columns of genes from supplementary tables. Genes are given as human symbols even where the study used another organism, and not in the table's order.

Column: mmc1.docx-0-Symbol
Genes (189): APOA5 SIRT3 NTRK2 ALDH6A1 ZC3H10 EFNB1 UQCRC2 SIRT1 SLC22A1 CTSS ENTPD6 TF IL7 VGF LAS1L LEPR PHF6 AKAP1 CPE AHR IDO1 NEIL1 HCRT ENPP1 LDLR SLC22A3 PRKAR1A LPL OGG1 TNF SLC16A7 TNFRSF1B DCXR NPY1R GH1 PEX11A NHLH2 IL6 SOD1 GNAS ZBTB7B ADH1B HERC2 ADRB3 SOD2 PFKFB3 CEP19 NPC1 ALDH1L1 FFAR4 DPYD ACACB EP300 CYCS INS AFF4 GPX3 HSD11B1 NEGR1 CS PLIN1 CTF1 PPARD CD163 DDIT3 CA3 GNPDA2 APCDD1 SAT1 APOE HOXB5 RAI1 MMUT PRKAR2B CES1 HMOX1 CRP IRS1 IGFBP2 ITGAM FOXO3 SUCLG2 UCP2 IGF2 HTR2A CD40 GPX1 POMC MRAP2 FASN HK2 GNB3 SLC22A2 PTPN1 SDC3 HSPA5 MTTP CEBPA ANGPTL4 HADH ADCY3 LACTB FAAH LEP GAS7 CCL2 PCSK1 CASP1 BDNF CYP26B1 ADRB2 CNR1 NR1I2 RAB21 NR0B2 RAPGEF3 CD68 TBC1D1 PACS1 ACP5 CYP1B1 AGRP TRPV1 ACLY FTL NQO1 ESR1 GFPT1 PTGS2 PPARG WNT3A INPP5E SERPINE1 ACHE TUB BCHE MRC1 FTO ZNF169 KSR2 ECHS1 SREBF1 DYRK1B PRKCH PPM1L AKT1 ATPAF1 LBP TMEM18 KCTD15 ETFDH CIDEA SH2B1 ZFHX3 MMP9 PMCH CYB5A NAMPT APOA1 PCK1 AKR1C3 VPS13B AQP7 UCP3 ACADM MAGEL2 STS SCD GLUL GHRL FOS ME1 COX7C PPARA ADIPOQ VLDLR UCP1 EIF2S3 ADRB1 CYP2E1 TFRC KCNMA1 MTCH2 PPARGC1B PARP1 HMGB2 F2 ICAM1 ACSL1

Column: mmc1.docx-1-Symbol
Genes (80): GHRL ACSL1 FOXO3 GNAS SOD1 CRP DDIT3 ADRB1 UCP2 NQO1 PPARA LDLR ACLY FOS LEP ADCY3 PRKAR2B AQP7 CCL2 SREBF1 NAMPT ADRB2 CYP1B1 CEBPA PPARG SUCLG2 HTR2A CIDEA APOA5 POMC AKT1 NPY1R ICAM1 GPX3 LPL FFAR4 TNF SERPINE1 APOE ACHE BCHE SIRT1 SLC22A1 ADIPOQ UCP1 GNB3 NR0B2 PTGS2 INS ANGPTL4 GH1 MMUT PPARD CS ACADM PPARGC1B APOA1 PCK1 ESR1 LEPR PRKAR1A ADRB3 SOD2 PLIN1 UCP3 GPX1 ACACB SIRT3 ME1 IL6 HADH SH2B1 ECHS1 FASN HMOX1 TRPV1 IRS1 MTTP PCSK1 SLC22A2
